Paper: PMC11411288
Source: Rummagene, which extracts columns of genes from supplementary tables. Genes are given as human symbols even where the study used another organism, and not in the table's order.

Column: main.nxml-Table_6-Genes
Genes (19): APCS, APOA4, APOC1, BTD, CA1, CDH23, CFTR, CST3, F10, GDPD5, H2AC25, H2BC21, H3-3A, HP, NCAM1, PDGFD, PON3, TF, TTR

Column: main.nxml-Table_7-Genes
Genes (13): CFL1, COLEC11, CORO1A, CRTAC1, FLNA, GAPDH, GC, HSPA5, IGFBP4, KNG1, MYL6, SHBG, TMSB4X
